Paper: PMC13584495
Gene lists read by software from the paper's tables and supplementary files (Rummagene). Names were converted to human gene symbols, whatever the organism studied; row order is not kept.

Column: v1.xml-Table_2-Deletion_size
Genes (27): ALG12, BIK, CHKB, CIMAP1B, CYB5R3, CYP2D6, FBLN1, MAPK8IP2, MLC1, MPPED1, NAGA, NDUFA6, PARVB, PIM3, PLXNB2, PNPLA3, SAMM50, SBF1, SCO2, SCUBE1, SHANK3, TCF20, TNFRSF13C, TRMU, TUBGCP6, TYMP, UPK3A

Column: v1.xml-Table_2-Genes
Genes (11): A4GALT, ARSA, ATXN10, BRD1, CELSR1, PRR5, RABL2B, SREBF2, SULT4A1, TAFA5, TBC1D22A

Column: v1.xml-Table_9-Candidate_genes
Genes (16): ALG12, ATXN10, BRD1, CIMAP1B, DENND6B, FBLN1, KLHDC7B, MPPED1, PIM3, PLXNB2, PPP6R2, SCUBE1, TAFA5, TBC1D22A, UPK3A, WNT7B

Column: 11689_2026_9708_MOESM1_ESM.docx-0-Genes
Genes (37): A4GALT, ALG12, ARSA, ATXN10, BIK, BRD1, CELSR1, CHKB, CIMAP1B, CYB5R3, CYP2D6, FBLN1, MAPK8IP2, MLC1, MPPED1, NAGA, NDUFA6, PARVB, PLXNB2, PNPLA3, PRR5, RABL2B, SAMM50, SBF1, SCO2, SCUBE1, SHANK3, SREBF2, SULT4A1, TAFA5, TBC1D22A, TCF20, TNFRSF13C, TRMU, TUBGCP6, TYMP, UPK3A
